Paper: PMC2885238
Source: Rummagene, which extracts columns of genes from supplementary tables. Genes are given as human symbols even where the study used another organism, and not in the table's order.

Column: zbc19593.nxml--TLR
Caption: with (or greater than) the expression levels for autologous blood monocytes (Fig. 3A and **Table 1**)  TLR expression by human intestinal macrophages and autologous blood monocytesMeanaTLR1TLR2TLR3TLR4TLR5TLR6TLR7TLR8TLR9
Genes (9): TLR2, TLR3, TLR4, TLR9, TLR6, TLR8, TLR5, TLR1, TLR7
